Paper: PMC9264950
Gene lists read by software from the paper's tables and supplementary files (Rummagene). Names were converted to human gene symbols, whatever the organism studied; row order is not kept.

Column: cancers-14-03077.nxml--Protein
Caption: individual proteins included in the classifier are shown in Figure 3b and summarized in **Table 4**  Area under the curve (AUC) and sensitivities at 95% and 98% specificity (with 95% confidence intervals (CIs)) for the multiprotein classifier and the individual protein components for Cohorts #1 and #2Cohort #1MultiproteinCA125HE4ITGAVSEZ6LCohort #2
Genes (32): CPE, MSLN, ICOSLG, WFDC2, ESM1, KITLG, SDC1, FCRLB, LY9, IL6, CD48, FASLG, MUC16, MIA, XPNPEP2, TFPI2, RET, KLK11, ITGAV, CEACAM1, CTSV, CCN1, CXCL13, SEZ6L, TNFRSF6B, GPNMB, TLR3, TCL1A, GPC1, AREG, KLK13, ERBB2
